Paper: PMC13548723
Source: Rummagene, which extracts columns of genes from supplementary tables. Genes are given as human symbols even where the study used another organism, and not in the table's order.

Column: 12967_2026_8521_MOESM3_ESM.docx-0-Gene_name
Genes (8): CXCL12, FN1, GAPDH, IL6, ITGB1, RUNX1, TIMP3, VIM
